Paper: PMC8771521
Source: Rummagene, which extracts columns of genes from supplementary tables. Genes are given as human symbols even where the study used another organism, and not in the table's order.

Column: jcav13p0681s2.xlsx-Sheet1-Supplementary_Table_S2_The_mRNA_altered_abundance_2-fold_after_knockdown_of_PCAT6_in_Eca-109_cells
Caption: Supplementary table 2  Click here for additional data file
Genes (1251): AARS1, AASDHPPT, ABCA13, ABCA5, ABCC11, ABCC3, ABCC9, ABCD3, ABCG2, ABLIM1, ABLIM3, ABRAXAS1, ACADM, ACE, ACP3, ACP5, ACSM5, ACTC1, ACTL8, ACTR6, ACVRL1, ADAM8, ADAMTS14, ADAMTS17, ADAMTS4, ADAMTS5, ADAMTSL2, ADAP2, ADCK1, ADCY5, ADGRF4, ADGRG1, ADGRL2, ADHFE1, ADPRHL1, ADRB2, ADTRP, AGGF1, AGL, AGPS, AHI1, AIRE, AJAP1, AK8, AKAP9, AKNAD1, AKR1B10, ALCAM, ALDH1L2, ALOX12B, ALOX15, ALOX5AP, ALPG, ALPI, ALPP, AMN, AMZ1, ANGPTL4, ANK1, ANK3, ANKFN1, ANKRD12, ANKRD18A, ANKRD18B, ANKRD24, ANKRD26, ANKRD36C, ANO2, ANO3, ANO6, ANO9, ANP32E, ANPEP, ANTXR2, ANXA10, AOC2, AOC3, AP4E1, APAF1, APC, APLN, AREG, ARF4, ARHGAP28, ARHGAP29, ARHGAP42, ARHGAP5, ARID3A, ARID4A, ARID4B, ARK2N, ARL13A, ARL15, ARL4C, ARL5A, ARL6, ARL6IP6, ARNT2, ARSB, ARSG, ASCC3, ASNS, ASPG, ASPM, ATAD5, ATF7IP, ATG4C, ATG9A, ATG9B, ATP1B3, ATP6V0B, ATP6V1A, ATP8A1, ATP9B, ATRX, AVPR2, BARD1, BAZ1A, BBOF1, BBS10, BBX, BDH1, BEST1, BEST3, BFSP1, BMP2, BMP2K, BMP4, BOD1L1, BRCA2, BTBD8, C16orf54, C17orf107, C17orf58, C18orf54, C19orf38, C1QTNF1, C1orf167, C1orf198, C21orf91, C2orf72, C4BPA, C4orf33, C8orf33, C9orf43, CA9, CAB39L, CACNA1C, CACNA1F, CACNA1G, CACNB2, CACNG8, CANT1, CAPN3, CAPN5, CAPS, CARF, CARNMT1, CASKIN1, CASP8AP2, CASP9, CASS4, CBLL1, CBLN3, CBX7, CCDC112, CCDC18, CCDC186, CCDC24, CCDC82, CCDC88A, CCL24, CCND1, CCNE2, CD22, CD24, CD274, CD2AP, CD320, CD53, CD68, CD70, CD83, CDCP1, CDH1, CDH16, CDH5, CDHR2, CDKL5, CEACAM19, CEACAM7, CEBPZ, CEL, CEMIP, CENPE, CENPF, CENPI, CENPK, CENPQ, CEP162, CEP290, CEP44, CEP83, CETN3, CFAP97, CGN, CGNL1, CHAF1B, CHD1, CHD9, CHFR, CHML, CHMP2B, CHORDC1, CHRD, CHRNA4, CHRND, CHST13, CHURC1, CIROZ, CKMT1B, CLEC18B, CLEC2D, CLGN, CLIC3, CLIP3, CLK2, CLSPN, CMPK1, CNNM2, CNTFR, COBLL1, COG5, COL13A1, COL17A1, COL25A1, COL3A1, COL4A6, COPS2, COX6B2, COXFA4L2, CP, CPEB1, CPEB2, CPLANE1, CPM, CPNE9, CPQ, CRB1, CRB2, CREB3L1, CREB3L2, CREB3L3, CRLF2, CROT, CRPPA, CRYAB, CRYBB2, CRYBG3, CSDC2, CSF1, CSF1R, CSF2RA, CSRP2, CT83, CTH, CTSC, CTSD, CUL4B, CUL5, CUTA, CXXC4, CYB5R2, CYP1A1, CYP3A5, CYP4F11, CYP4V2, CYSRT1, DAB2, DAPP1, DBF4, DCBLD2, DCHS1, DCLK1, DCN, DCST2, DDIT3, DDX24, DEK, DENND1C, DENND2A, DENND2C, DENND4A, DEPP1, DEPTOR, DGKD, DHRS12, DISP3, DKK3, DKKL1, DLGAP5, DLK1, DLL4, DLX1, DMBT1, DMC1, DMD, DNAAF1, DNAH1, DNAH11, DNAH2, DNAJB13, DNAJB14, DNAJC13, DNM1L, DNMT3L, DPEP1, DPP4, DRAXIN, DRICH1, DSC2, DSCC1, DSG4, DSTN, DUSP16, DUSP19, DUSP4, DUSP6, DYNLT4, EAF2, ECEL1, ECH1, ECHS1, ECM1, EEA1, EEF1E1, EFHC2, EGLN1, EHF, EIF1AX, EIF5B, ELFN1, ELOVL3, EN2, ENC1, ENOX1, ENTREP1, ENTREP3, EPHA10, EPHA7, ERBIN, EREG, ERFE, ERI2, ERLIN2, ERLN, ERMP1, ESAM, ESCO1, ESF1, ESPNL, ETAA1, ETNK1, ETNPPL, ETV5, EVI2B, EVPL, EXOC5, EXOC6, EYS, FAM111B, FAM117B, FAM13C, FAM184A, FAM186B, FAM217B, FAM25A, FAM9B, FANCB, FASTKD1, FASTKD2, FAT4, FBN2, FBP1, FBXO30, FBXW10B, FCER2, FCGBP, FCMR, FDCSP, FER, FFAR1, FFAR4, FGB, FGFBP3, FGG, FICD, FJX1, FLRT1, FOLR1, FOSL1, FOXD4L1, FOXF2, FOXN1, FOXN2, FOXP1, FRA10AC1, FRK, FSD1L, FUBP1, G2E3, GAA, GAB1, GABRQ, GAGE12J, GALNT2, GALNTL6, GAST, GBP1, GCLM, GCNA, GDAP1, GDF15, GDI1, GEN1, GFM1, GJA3, GJC2, GLDN, GLIS3, GLMN, GLTPD2, GMFB, GNG2, GNG4, GNPDA1, GOLGA4, GOLGB1, GOLPH3, GOLT1B, GPD1, GPD1L, GPNMB, GPR141, GPR143, GPR176, GPR180, GPR3, GPR34, GPR37L1, GPT, GRAP, GRB14, GRIA1, GRM4, GRN, GSTA4, GSTO2, GTF2IRD2, GUCA1B, GUCY1A2, H1-2, H1-6, H2AC11, H2AC13, H2AC17, H2AC6, H2AC8, H2BC17, H3C6, H3C8, H4C12, H4C3, H4C4, H4C8, HACD2, HAP1, HAS2, HAT1, HAUS3, HCAR2, HEATR4, HEATR5A, HELB, HELLS, HEY2, HGD, HGSNAT, HLF, HLTF, HMGA2, HMGN3, HMOX1, HNF4A, HORMAD1, HOXA3, HOXA5, HOXA7, HPD, HPN, HS2ST1, HSD17B14, HSD17B3, HSP90AA1, HSPA4L, HSPE1, HTR1D, ICAM5, IDE, IDNK, IDO1, IFITM10, IFT81, IGF1, IGFBP1, IGFBP3, IHH, IKZF4, IL15RA, IL17RE, IL1R1, IL1RN, IL20RB, IL24, IL33, IL34, IL36RN, IL40, IL6, IL6ST, IL7R, ILDR2, IMPA1, IMPDH1, INHBA, INIP, INSL4, INSYN2B, INTS8, IPMK, IQCN, IQGAP2, IRAK1, ISG15, ISG20, ISG20L2, ISLR, ITGA11, ITGA2, ITGA3, ITGAD, ITGAX, ITGB2, ITGB4, ITGB8, ITIH4, ITPKB, ITPR1, JUN, KCNE2, KCNG3, KCNH5, KCNJ12, KCNJ14, KCNJ16, KCNJ5, KCNK3, KCNN1, KCNS3, KCP, KHDRBS3, KIAA0040, KIAA0319, KIAA0586, KIAA1958, KIF11, KIF14, KIF18A, KIF20B, KIF21A, KIF2A, KIF3A, KIT, KITLG, KLF9, KLHDC7B, KLHL13, KLHL30, KLHL38, KLHL41, KLK10, KLRC2, KNG1, KNL1, KPNA1, KRABD2, KREMEN1, KRIT1, KRR1, KRT14, KRT15, KRT17, KRT86, KRTAP13-2, KTN1, LACC1, LAMA2, LAPTM5, LARGE2, LARP4, LAT2, LATS1, LCA5, LCORL, LDLRAD4, LEKR1, LGALS9C, LGSN, LIFR, LIPE, LMBRD2, LOC102724200, LOC102724594, LOC107987020, LONP1, LOXL4, LRGUK, LRIG1, LRMDA, LRRC39, LRRC40, LRRC55, LRRC8B, LRRCC1, LSP1, LTBP2, LTF, LTN1, LURAP1L, LUZP2, LY6D, LYPD1, LYRM9, LYSMD3, MAB21L4, MAGEC1, MALL, MALT1, MAN1C1, MANEA, MANSC4, MAP1A, MAP2, MAP3K12, MAP3K2, MAPK13, MAPK4, MAPK8IP2, MB, MCCC2, MCTP1, MCTP2, MDFI, MDGA1, MED21, MEFV, MEGF6, MEGF8, MEMO1, MEOX1, METTL14, MFAP3, MFSD12, MGAT4A, MICU2, MIER1, MIPOL1, MIS18BP1, MITF, MMP1, MMP28, MMS22L, MNS1, MOGAT3, MPHOSPH6, MPV17L2, MPZ, MRO, MRPL19, MS4A7, MSRA, MST1, MTARC1, MTMR10, MTPN, MUC16, MUC3A, MUC5AC, MVK, MYBPC2, MYBPC3, MYH14, MYH15, MYH8, MYL5, MYL9, MYO19, MYO1A, MYSM1, MYT1L, N4BP2, N4BP2L2, NAA15, NACAD, NAP1L1, NARF, NAT1, NAT16, NBEAL1, NBN, NCAM1, NCCRP1, NCF2, NCKAP5, NDFIP1, NECAB2, NECTIN3, NEDD9, NEMF, NEXN, NFE2L3, NFIL3, NFYB, NHERF4, NHSL3, NIBAN1, NIBAN3, NIPBL, NKAIN3, NKPD1, NOLC1, NOS3, NPAS1, NPHS1, NPNT, NR4A3, NRG2, NRIP1, NT5DC3, NT5E, NTSR1, NUCB2, NUP205, NUPR1, NUS1, NWD1, NXPH3, NXT2, OAF, ODF2L, ODR4, OGDHL, OLAH, OLFM1, OLFML2A, OLR1, OMA1, OPA1, OPN3, OR2B6, OR51B2, OR51B4, ORAI3, OSBPL11, OSBPL8, OTOG, P2RX4, P2RX6, PABIR2, PADI2, PAEP, PALD1, PALLD, PALM2AKAP2, PAPPA2, PARD6G, PARPBP, PBXIP1, PCDH1, PCDH7, PCSK1, PCSK7, PCYOX1, PCYOX1L, PCYT1B, PDE4D, PDE7B, PDGFC, PDK4, PEG10, PERM1, PEX11G, PFDN4, PHF3, PHGDH, PHIP, PHKG1, PHLDA1, PHOSPHO1, PHOSPHO2, PIBF1, PIK3C2A, PIK3CA, PIK3CD, PIP4P2, PIP5K1B, PIWIL2, PIWIL4, PKD1L2, PLAU, PLCD1, PLCE1, PLCH1, PLEK2, PLEKHB2, PLIN2, PLIN4, PLS1, PMCH, PNCK, PNMA6A, PNPLA1, POC1B-GALNT4, POMZP3, POPDC1, POU2AF3, PPA2, PPIG, PPP1R12A, PPP1R14D, PPP1R15A, PPP2R3A, PPP2R3C, PPP2R5D, PPP2R5E, PRDM8, PRG4, PRICKLE2, PRKCB, PRKCI, PRNP, PRP4K, PRPF40A, PRR22, PRSS33, PRSS56, PRSS57, PRUNE2, PRXL2C, PSMD11, PTBP3, PTER, PTGER1, PTGES3, PTH2R, PTP4A1, PTPRM, PTPRR, PUS7L, QSER1, RAB11FIP4, RAB30, RAB37, RAB8B, RAC2, RAD50, RAD54B, RAD9B, RADIL, RAET1E, RANBP2, RAP2A, RAPGEF2, RAPH1, RASA4, RASGEF1B, RASGRP3, RASSF3, RASSF4, RASSF8, RB1CC1, RBAK, RBCK1, RBM27, RBM44, RBMS3, RDX, REL, RENBP, REV3L, RFC3, RGPD4, RGS14, RGS2, RIF1, RIMS3, RMI1, RNF103-CHMP3, RNF150, RNF182, RNF19A, RNF225, RNF24, RNFT1, RNH1, ROCK1, ROCK2, ROR1, RPL36A-HNRNPH2, RRP15, RTN4RL1, RUNDC3B, RUNX2, RXFP4, RYBP, SAA1, SACK1B, SACS, SAMD9, SBK3, SCAF11, SCARF2, SCG2, SCGB2B2, SCN1B, SCN4A, SCOC, SDSL, SECTM1, SEL1L3, SELENOI, SELENON, SEMA6A, SENP7, SERPINB5, SERPINE2, SERPINI1, SESN3, SETDB2, SGCA, SGO2, SGSM1, SH2D6, SH3TC2, SHB, SHBG, SHC2, SHC4, SHH, SHKBP1, SHOC2, SIRT1, SLAIN2, SLC12A1, SLC16A7, SLC16A9, SLC17A5, SLC1A7, SLC25A45, SLC25A46, SLC27A3, SLC29A4, SLC2A13, SLC2A4, SLC2A5, SLC30A3, SLC34A1, SLC36A4, SLC38A12, SLC43A1, SLC43A2, SLC44A1, SLC45A1, SLC5A10, SLC67A1, SLC6A18, SLC6A20, SLC7A5, SLC7A7, SLC7A8, SLCO2A1, SLCO2B1, SLCO3A1, SLF1, SLIT1, SMARCAD1, SMC2, SMC3, SMC4, SMC5, SMC6, SMCHD1, SMCO2, SMIM10L2B, SMIM29, SMIM5, SNAI2, SNAP23, SNAPC1, SNCA, SNCG, SNRNP48, SNX10, SNX14, SORBS1, SOS2, SP9, SPARC, SPATA12, SPATS2L, SPCS3, SPINK4, SPNS3, SPOCD1, SPOCK1, SPOCK2, SPRY2, SPRY4, SPTSSA, SPX, SRCIN1, SRI, SRPK3, SSB, SSR1, STAG2, STAG3, STARD3NL, STC1, STC2, STK17A, STK17B, STK26, STK32A, STMN3, STON2, STX5, STX6, STXBP6, SULF1, SULT1A2, SUMO1, SUZ12, SV2B, SVEP1, SYCE2, SYCE3, SYCP2, SYNCRIP, SYNE2, SYNPO2, SYNPO2L, SYT11, SYTL3, TAC3, TAF13, TAF9B, TAOK1, TAS1R3, TAT, TBC1D15, TBC1D23, TBC1D8, TBC1D8B, TBX3, TBX6, TBXA2R, TCIM, TCP11L1, TDG, TEAD1, TEK, TENM2, TENT5C, TERT, TFAP2E, TFEC, TFPI2, TGFB2, TGFBR1, TGFBR2, TGM1, THAP9, THEM5, THOC2, THPO, THSD4, THSD7B, TIGD2, TIMP4, TINAGL1, TJP1, TKTL1, TLCD4, TLE6, TM4SF1, TMC8, TMCC2, TMED7, TMEM120A, TMEM150A, TMEM158, TMEM170B, TMEM178B, TMEM198, TMEM253, TMEM255B, TMEM263, TMEM37, TMEM41B, TMEM45B, TMEM61, TMEM64, TMEM65, TMEM86A, TMF1, TMPRSS4, TMTC3, TNFAIP1, TNFRSF10D, TNFSF15, TNIP3, TNNC1, TNPO1, TOGARAM2, TOP2B, TOX3, TP53INP2, TP63, TPMT, TPO, TPR, TPRG1L, TPST2, TRAF1, TRAPPC4, TRAPPC8, TREM1, TRIM31, TRIM59, TRIOBP, TRIQK, TRNP1, TRPS1, TSACC, TSHR, TSHZ2, TSPAN10, TTC39B, TTC9B, TTF2, TTLL1, TTLL9, TTN, TTYH2, TVP23A, TXK, TXNDC16, TXNIP, UACA, UBA6, UBAP1, UBE2W, UEVLD, UQCC5, USF3, USH1C, USO1, USP1, USP15, USP47, USP53, USP8, VASH1, VASH2, VGLL3, VIPR1, VIT, VPS13A, VPS26A, VPS50, VRK2, VTCN1, VWA3B, WDR44, WDR89, WFDC3, WFIKKN1, WIPF3, WIPI1, WNK4, WNT16, WNT6, XDH, XKR5, XRN1, XYLT1, YEATS4, YPEL1, YTHDC1, ZBTB10, ZBTB41, ZCCHC10, ZCWPW1, ZFC3H1, ZFHX2, ZFR2, ZG16B, ZGLP1, ZGRF1, ZNF208, ZNF260, ZNF267, ZNF292, ZNF354A, ZNF425, ZNF441, ZNF467, ZNF518A, ZNF569, ZNF654, ZNF670, ZNF680, ZNF699, ZNF711, ZNF714, ZNF737, ZNF765, ZNF770, ZNF780B, ZNF800, ZNF813, ZNF831, ZNF837, ZNF845, ZNF891, ZNF91, ZNF92, ZSCAN10, ZUP1, ZWILCH
